Gene lists read by software from the paper's tables and supplementary files (Rummagene). Names were converted to human gene symbols, whatever the organism studied; row order is not kept.

Genes (16): CSNK1D CRY2 PER2 NPAS2 CLOCK RORA NR1D2 PER3 RORC CRY1 BMAL1 RORB CSNK1E PER1 NR1D1 DBP
Column: 44320_2025_92_MOESM3_ESM.xlsx-core_circ_genes-Gene

Genes (53): PPARA HDAC3 GSK3B RACK1 THRAP3 FBXL3 RORC RORA NR1D2 NFIL3 CSNK1E SUV39H1 PER3 BHLHE40 CRY1 BMAL1 WDR5 DBP DDX5 MBD2 NPAS2 MTA2 HLF CIART CSNK1D DDB1 NR1D1 NAMPT SIRT1 HDAC1 CLOCK TEF RORB CREB1 NONO TIMELESS KDM1A EP300 BHLHE41 TNF AHR PPARG PER2 CRY2 RGS16 PER1 PARP1 CSNK2A1 CREBBP CHD4 KMT2A DHX9 ARNT2
Column: 44320_2025_92_MOESM3_ESM.xlsx-extended_circ_genes-Gene

Paper: PMC11965565
